Paper: PMC6344448
Gene lists read by software from the paper's tables and supplementary files (Rummagene). Names were converted to human gene symbols, whatever the organism studied; row order is not kept.

Column: fped-06-00405.nxml--Transcriptomic_abnormality
Caption: prognosis, and treatment. The key abnormalities associated with each entity are summarized in Table **1**  Transcriptomic abnormalities in EBV associated NK and T lymphoproliferative disordersJAK/STATRUNX3EZH2NF-kBAURKAIL-2IL-10IFNGR1INHBACDK2, HSPCABIRC1, IL-1A, TNFRS10DSurvivinP53ATRPD-L1CD38VEGFEBV lytic genes (BHRF1, BKRF3, BZLF1)PDGFRαNOTCHmiR-150 miR-101 miR-26a miR-26b miR-28-5 miR-363 miR-146miR-21 miR-155miR-146amiR-221C1QC FGL232 PSTPIP233 FCGR1A (CD64A) FCGR1B (CD64B)GBP1TNFAIP6IL-10 TGF-β IFN-γLMP1miR-BART 1-5p miR-BART 2-5p miR-BART 5 miR-BART 22miR-BART 2-5p miR-BART 13 miR-BART 15
Genes (16): TNFAIP6, TP53, INHBA, ATR, IFNGR1, AURKA, PDLIM7, CD38, CD274, EZH2, IL10, GBP1, RUNX3, VEGFA, NFKB1, IL2
